Paper: PMC2941490
Source: Rummagene, which extracts columns of genes from supplementary tables. Genes are given as human symbols even where the study used another organism, and not in the table's order.

Column: 1756-9966-29-120.nxml--Unnamed_2; 1756-9966-29-120.nxml--Symbol
Caption: signature to learn whether our signature was linked to a particular biological process (Table **3**)  Gene ontology of the 20-gene signatureKIAA0098TRIP13KIAA0159ALYFEN1ORC1LLRP8PSMB2HNF3AVAV3LOC51313ESR1GOLGA5
Genes (10): TRIP13 ORC1 ALYREF PSMB2 GOLGA5 FOXA1 FEN1 LRP8 ESR1 VAV3
